Gene lists read by software from the paper's tables and supplementary files (Rummagene). Names were converted to human gene symbols, whatever the organism studied; row order is not kept.

Genes (1796): AANAT, ABCB11, ABCC8, ABCE1, ABHD5, ABI2, ABI3, ABLIM3, ABRAXAS1, ABRAXAS2, ABT1, ABTB2, ACACA, ACE2, ACMSD, ACO2, ACP1, ACSS2, ACTB, ACTN1, ACVRL1, ADAM12, ADAMTS13, ADAMTSL4, ADCY5, ADM, ADPGK, ADSS2, AGA, AGFG1, AGK, AGR3, AGTPBP1, AGTRAP, AIF1, AIMP1, AKAP11, AKAP13, AKAP3, AKAP5, AKR1B1, ALDH7A1, ALDOB, ALDOC, ALG9, ALPG, AMBRA1, ANAPC10, ANK1, ANK2, ANKHD1, ANKRD12, ANKRD2, ANKS4B, ANPEP, ANTXR1, ANXA9, AP2M1, AP2S1, AP3D1, AP3S1, AP3S2, AP4M1, APBA3, APBB2, APEX2, APH1A, APOBEC3F, APOE, APPL2, APTX, AQP4, ARF6, ARFRP1, ARG2, ARHGAP9, ARHGEF18, ARHGEF6, ARID1B, ARID4B, ARID5A, ARL3, ARL4C, ARMC7, ARPC2, ARSA, ARSF, ASAP2, ASB9, ASCC1, ASGR1, ASGR2, ASNS, ASS1, ATF1, ATF7, ATF7IP2, ATG12, ATL2, ATOX1, ATP1B1, ATP1B2, ATP2A1, ATP5F1B, ATP5MC3, ATP6AP1, ATP6V0A2, ATP6V1E1, ATP6V1F, ATP6V1H, ATPAF1, ATRNL1, ATRX, ATXN3, AURKA, AURKAIP1, AURKB, B2M, BAAT, BAP1, BCAM, BCAN, BCL11A, BCL2A1, BCL2L2, BCL3, BCL7A, BCL9L, BCOR, BDKRB1, BDKRB2, BEND5, BEX1, BEX2, BIRC3, BIRC5, BIRC6, BLNK, BLOC1S1, BMAL1, BMAL2, BMP3, BNC2, BNIP3, BPY2, BRCC3, BRD1, BRI3, BRIP1, BRWD1, BSPRY, BST1, BTK, BTRC, C11orf65, C19orf25, C1R, C1S, C1orf174, C4BPA, C4BPB, C5, C6orf62, C7, C7orf25, C8orf33, CA2, CA8, CABP1, CACNA1G, CACNB1, CACNB2, CACNG3, CALB1, CALCOCO2, CALML3, CAMK2G, CAMKK2, CAMP, CAND1, CAND2, CAPN3, CAPZA1, CAPZA2, CASP5, CASP7, CASQ2, CAST, CAT, CBL, CBX4, CBX8, CBY1, CCDC134, CCDC42, CCDC85B, CCDC88A, CCDC90B, CCL13, CCL16, CCNE2, CCNF, CCNH, CCR3, CCR4, CCR6, CCR7, CCR8, CCT3, CD177, CD1A, CD1B, CD1D, CD1E, CD200R1, CD300E, CD38, CD3E, CD40LG, CD74, CD81, CD93, CD99, CDC14B, CDC27, CDC34, CDC42EP5, CDC42SE1, CDC42SE2, CDH18, CDH19, CDH2, CDH3, CDHR2, CDK5R2, CDK5RAP2, CDK6, CDKN1C, CDKN2AIP, CDX2, CEACAM6, CEBPD, CEBPG, CENPT, CEP250, CEP55, CEP76, CFAP68, CFHR4, CFL1, CFL2, CFTR, CGGBP1, CHAD, CHCHD3, CHEK1, CHGA, CHKA, CHLSN, CHM, CHMP4B, CHMP5, CHMP6, CHMP7, CHRNA5, CHRNB2, CHRNB4, CHRND, CHST4, CHTF8, CIB1, CIDEA, CIDEB, CISH, CIT, CIZ1, CLDN1, CLDN11, CLDN12, CLDN6, CLEC11A, CLEC2D, CLIP2, CLK1, CLK4, CLNK, CLSTN1, CLU, CMAS, CMKLR1, CMYA5, CNDP1, CNGB1, CNKSR3, CNOT10, CNOT3, CNPY2, CNR2, CNTFR, CNTNAP3, CNTNAP4, COG1, COG2, COIL, COL13A1, COL17A1, COL1A2, COL23A1, COL25A1, COL2A1, COL3A1, COL5A3, COL6A3, COL9A1, COMMD8, COMP, COPS8, COQ9, CPE, CPEB1, CPNE6, CPNE7, CR1, CRABP1, CRB2, CREM, CRHR1, CRIP2, CRIPTO, CRTC1, CRX, CSDE1, CST3, CSTB, CSTF1, CSTF2, CTCF, CTDSP1, CTNNBIP1, CTNND2, CTSA, CTSB, CTSE, CTSF, CTSS, CUBN, CUL7, CUX2, CXCL11, CXCR2, CYFIP1, CYP11B1, CYP11B2, CYP2C19, CZIB, DAB2, DAB2IP, DACH2, DAO, DAPK1, DARS1, DBN1, DBP, DCAF1, DCK, DCLRE1C, DCP1A, DCX, DDAH2, DDIT4, DDIT4L, DDO, DDX3Y, DDX4, DDX49, DEFA3, DEFB103A, DEK, DET1, DGCR6L, DHDDS, DHRS1, DHX29, DHX58, DHX9, DIAPH3, DKK1, DLC1, DLL1, DLX4, DMD, DMTF1, DMWD, DNAJA3, DNAJC10, DNTTIP2, DOCK10, DOK2, DPCD, DPH1, DPM1, DPP6, DPP7, DPPA2, DPPA3, DPYS, DRD4, DRD5, DRG1, DRG2, DSG1, DST, DTNA, DUSP10, DUSP16, DUSP26, DUSP5, DYNLT1, DYNLT4, DYRK2, DZIP1, E2F5, ECHS1, ECSIT, EDA2R, EDEM2, EDN1, EDN2, EDNRB, EEA1, EEF1A2, EEF2K, EFCAB6, EFEMP1, EFEMP2, EFNA1, EFNA3, EFNA4, EFNB3, EFTUD2, EGLN3, EHHADH, EIF2S3, EIF3A, EIF3G, EIF4E2, EIF4EBP3, EIF5, EIF5A2, EIF5B, ELAVL2, ELF2, ELF5, ELL, ELN, ELP3, EME1, EML3, EN1, ENO2, ENO3, ENOX2, EPB41, EPHA1, EPHB6, EPM2AIP1, EPOR, EPPK1, ERCC8, EREG, ESRRG, ESS2, ETS1, EVI5, EVL, EWSR1, EXOC8, EXOSC8, EXOSC9, EYA4, EZH2, F11R, F13B, F2RL1, F3, F7, FAF1, FAM131C, FAM135B, FAM193B, FAM32A, FAM76B, FANCD2, FANCF, FAT4, FATE1, FBLN5, FBXO28, FBXO3, FBXO30, FBXW4, FCGR3B, FCGRT, FCHSD2, FCN1, FDX1, FEM1A, FER, FGF9, FKBP5, FLG, FLII, FLOT1, FNBP4, FOXD3, FOXE1, FOXO1, FOXP4, FRYL, FSHB, FSTL3, FUBP1, FXYD1, FXYD2, FXYD3, FYN, FYRD1, FZD5, G3BP2, GABPA, GABRA4, GABRB1, GABRB2, GABRB3, GAL3ST4, GALNT1, GALNT6, GALR2, GAN, GANAB, GARIN6, GAS2, GATAD2B, GCA, GCGR, GCM1, GDE1, GDF7, GDNF, GFRA1, GGA1, GGT1, GGT7, GGTLC1, GHRL, GHSR, GIN1, GIPC1, GIPC2, GKAP1, GLE1, GLI2, GLIS2, GLIS3, GLRA2, GLRX2, GLS, GLS2, GLUD1, GLUD2, GM2A, GMCL1, GMEB2, GMPS, GNAI1, GNAI2, GNAT1, GNG10, GNL3L, GNPDA1, GNRH1, GOPC, GORASP1, GORASP2, GOSR2, GP5, GPBP1, GPBP1L1, GPR143, GPR26, GPR37, GPRASP2, GPSM1, GPSM2, GPT, GRHPR, GRIK1, GRIK2, GRIK3, GRIN2A, GRN, GSC, GSK3B, GSPT2, GSTM1, GTF2A1L, GTF2E1, GTF2H3, GTF3C5, GTPBP3, GUCY1A2, GUCY1B1, GUCY2C, H1-1, H1-5, H2AC14, H2AZ1, H2BC15, HADHB, HAMP, HAND1, HAND2, HAUS1, HAUS2, HCFC1, HCK, HDGF, HDHD2, HECW1, HERC4, HERC5, HES1, HEXB, HEY1, HINT1, HIPK3, HIVEP2, HK1, HLA-C, HLA-DQA2, HLA-DRB3, HLA-DRB4, HMBS, HMGB1, HNRNPA0, HNRNPR, HOMER1, HOMEZ, HOOK2, HOXA11, HOXA13, HOXA2, HP, HPS5, HPS6, HR, HRK, HSD17B10, HSD17B14, HSD17B4, HSPA14, HSPA1B, HSPB3, HSPB7, HSPBAP1, HSPBP1, HSPD1, HTATSF1, HTR1F, HTR2B, HTR7, HTRA1, HUS1B, IARS1, ICAM4, ICMT, ID4, IDE, IDUA, IFI35, IFITM2, IFNA1, IFNA2, IFNW1, IFT172, IFT80, IGF2R, IGFBP1, IK, IKZF1, IKZF5, IL10RB, IL11, IL11RA, IL13, IL15, IL17B, IL17RB, IL1RN, IL21R, IL23R, IL25, IL27, IL2RA, IL36R, IL3RA, IL6, IL7R, IL9, IL9R, ILF2, ILF3, ING2, INHBA, INPP4A, INTS1, INTS4, IPO11, IPO8, IRAG1, IRS1, ITGA3, ITGA8, ITGAM, ITGB1, ITGB4, ITLN1, ITPKA, ITPKB, ITPRID2, ITSN2, IVNS1ABP, JAK2, JAK3, JKAMP, KALRN, KARS1, KATNA1, KATNB1, KCNA1, KCNA3, KCNA4, KCNA5, KCND3, KCNE1, KCNH2, KCNIP2, KCNJ15, KCNJ16, KCNQ3, KCNRG, KCNV1, KDM1A, KIAA0513, KIAA1217, KIF17, KIF18A, KIF20A, KIF20B, KIF3C, KIF5B, KIF6, KIFC3, KIR2DL2, KIR2DS4, KIR3DL2, KIR3DS1, KL, KLF11, KLF16, KLHL1, KLHL12, KLHL17, KLHL26, KLHL3, KLK10, KLK2, KLK4, KLK5, KLRC1, KLRC3, KNTC1, KPNA4, KPNA6, KREMEN1, KRIT1, KRT14, KRT15, KRT31, KRT81, KRT85, KRTAP3-2, KSR1, KTN1, LAMA1, LAMB1, LAMP2, LANCL1, LARS1, LATS1, LBR, LCN1, LDHA, LDLR, LEF1, LEMD3, LENG8, LGALS1, LGALS7, LHB, LHCGR, LHX2, LHX3, LIG1, LIG3, LIMK1, LIN9, LITAF, LLPH, LMAN1, LMBR1L, LMO2, LMX1B, LPAR1, LPAR3, LRCH4, LRP1, LRP12, LRP2BP, LRRC18, LRRC41, LRRC59, LSM14B, LSM2, LSM7, LTA, LY6H, LY96, M6PR, MACROD1, MAGEB4, MAGEC1, MAGOH, MAN1A2, MAP1A, MAP1LC3A, MAP2K2, MAP2K4, MAP2K6, MAP3K13, MAP3K9, MAP4K1, MAP4K2, MAPK10, MAPK14, MAPK4, MAPKAPK2, MARK4, MC4R, MCF2, MCF2L2, MCM2, MCM3, MCM4, MCUB, MECOM, MECR, MED12, MED13L, MED17, MED21, MED23, MED24, MED25, MED26, MED27, MED7, MEFV, MELTF, MEP1B, METTL9, MFRP, MICA, MICAL1, MICB, MID2, MINPP1, MITD1, MITF, MLC1, MLF1, MLH1, MLLT1, MLPH, MMP1, MMP13, MMP15, MMP19, MMP25, MMP7, MMP8, MMP9, MN1, MOCS2, MOCS3, MOG, MOGS, MPDU1, MPHOSPH9, MPP3, MPZ, MRAS, MRC1, MRE11, MRGPRX2, MRPL17, MRPL19, MRPL28, MRPS22, MS4A3, MSH2, MSH5, MSN, MST1, MT-CO2, MT-ND2, MT2A, MTA2, MTFR1, MTHFR, MTIF2, MTOR, MTPN, MTRES1, MTREX, MUC20, MUS81, MYBL1, MYCBPAP, MYF5, MYH1, MYH14, MYH2, MYH7, MYL1, MYL2, MYLIP, MYO18A, MYO1C, MYO1G, MYO5A, MYO7A, MYOC, MYOCD, MYOG, MYPN, MYPOP, N4BP2, NAA15, NAB1, NACC1, NADK, NADSYN1, NAGPA, NANOS1, NAP1L5, NAPA, NAPG, NARS1, NASP, NAT2, NBAS, NBEA, NBL1, NBPF3, NCAPD3, NCAPG, NCAPG2, NCF2, NCR2, NCS1, NDUFA13, NDUFB8, NDUFV1, NEB, NECAB2, NECAP2, NEDD9, NEFM, NEIL2, NEK1, NEK3, NEK6, NELL1, NEU4, NEUROD2, NF2, NFAM1, NFIC, NFKB1, NFKBIA, NFKBIE, NFRKB, NFX1, NFYA, NIF3L1, NIN, NIP7, NIPSNAP3A, NIT1, NKAP, NKTR, NKX2-2, NLGN1, NLN, NLRP1, NLRP12, NMB, NMBR, NOL3, NOM1, NOS1AP, NOXA1, NPFF, NPHP4, NPHS2, NPM3, NPNT, NPPC, NPTX1, NPTX2, NQO1, NR0B2, NR1D1, NR2C2AP, NR2E3, NR3C2, NR4A1, NR5A1, NR6A1, NRGN, NRK, NRXN2, NSUN2, NT5C2, NT5E, NTNG1, NTSR1, NTSR2, NUCKS1, NUCLEOLIN, NUFIP1, NUP107, NUP37, NUP43, NUP62CL, NXT2, OCLN, ODC1, OGDH, OGG1, OLR1, OPRL1, ORMDL3, OSR1, OTUB1, OTUD5, OTX2, OXT, OXTR, P4HA2, PABPC1, PABPC4, PAFAH1B1, PAIP2, PAK6, PALB2, PALLD, PAN3, PARN, PARP11, PAWR, PAX2, PBX3, PCBD1, PCBD2, PCBP4, PCDH17, PCDHA4, PCSK4, PDAP1, PDC, PDCD5, PDCD6, PDCD7, PDCL, PDE5A, PDHX, PDIA6, PDLIM1, PDLIM3, PDPK1, PDPN, PEA15, PEX10, PEX12, PEX19, PEX5, PF4, PFDN5, PFKL, PFKP, PFN1, PGF, PHB2, PHF12, PHF23, PHKA1, PHKG2, PI4KA, PIAS1, PIGC, PIGQ, PIGU, PIK3CD, PIM2, PIM3, PIN4, PIP4K2C, PIP5K1A, PIP5K1B, PIP5KL1, PIPOX, PITPNB, PKIA, PKIG, PKN1, PLA1A, PLA2G10, PLA2G2A, PLAA, PLAC8, PLD1, PLEK, PLEKHB2, PLEKHG2, PLEKHM1, PLEKHM2, PLIN2, PLK1, PLK2, PLK4, PLN, PLRG1, PLSCR4, PLXNA2, PNN, PNRC2, PODXL2, POLA1, POLD2, POLDIP3, POLE2, POLE3, POLG, POLR1C, POLR2E, POLR2J, POLR2L, POLR3F, PON2, POP4, POR, PPARG, PPCDC, PPFIA1, PPHLN1, PPIC, PPOX, PPP1CB, PPP1R10, PPP1R12B, PPP1R12C, PPP1R1A, PPP1R1B, PPP1R3A, PPP2R2B, PPP2R2D, PPP3CB, PPP3CC, PPP3R1, PPP4C, PPP4R4, PRAME, PRDM16, PRDM2, PRDM4, PRDX4, PRIM1, PRKACB, PRKAG2, PRKCG, PRKRA, PRKRIP1, PRM1, PRMT3, PRMT8, PRND, PRPF3, PRPH2, PRR13, PRRT2, PRRX1, PRRX2, PRTFDC1, PSAP, PSEN2, PSIP1, PSMA4, PSMB2, PSMB5, PSMB6, PSMB8, PSMD12, PSMD13, PSMD2, PSORS1C2, PTGES3, PTGS2, PTH1R, PTPN13, PTPN23, PTPN9, PTPRCAP, PTPRF, PTPRN, PTPRN2, PTPRT, PTPRZ1, PUM2, PYDC2, PZP, QKI, QTRT1, RAB11B, RAB11FIP1, RAB14, RAB18, RAB1B, RAB30, RAB37, RAB3B, RAB3IL1, RAB4B, RAB5A, RAB5B, RAB5C, RABEPK, RAC3, RAD17, RAD9A, RAD9B, RALYL, RANBP3, RANBP9, RANGRF, RARB, RARS1, RASA2, RASAL2, RASGEF1C, RASL11B, RASSF1, RASSF7, RASSF8, RASSF9, RBAK, RBBP5, RBM10, RBM11, RBM19, RBM4, RBM7, RBP3, RCAN1, RCAN3, RCBTB2, RCC2, RCN1, RCOR2, REL, REN, RENBP, REPS1, REST, RETREG2, REV3L, RFX5, RFX6, RFXANK, RGL4, RGN, RGS1, RGS13, RGS14, RGS9BP, RHBDF1, RHBDL2, RHOA, RHPN1, RHPN2, RIC8A, RIC8B, RIF1, RIMS2, RIOK1, RIPK3, RLBP1, RLF, RLN2, RNASE6, RND3, RNF10, RNF115, RNF138, RNF144A, RNF183, RNF2, RNF220, RNF32, RNGTT, RNH1, ROBO4, ROGDI, ROPN1B, RPA1, RPA2, RPA3, RPGRIP1, RPL13A, RPL14, RPL18A, RPL21, RPL22, RPL23A, RPL28, RPL36, RPL41, RPLP0, RPLP2, RPS15, RPS6KA6, RPS8, RPSA, RRAD, RRAGC, RRAS2, RRBP1, RRM1, RRM2B, RRP12, RRP1B, RRS1, RSL24D1, RTKN, RTN3, RUFY3, RUNDC3A, RUSC1, RUSC2, RWDD3, RXFP2, RYBP, S100A10, S100A6, S100A7, S100A9, S100P, SAA2, SAE1, SAFB, SALL1, SAMM50, SAP130, SAP30BP, SART3, SAV1, SCAMP3, SCEL, SCGB1A1, SCN1B, SCN3A, SCOC, SDSL, SEC16A, SEC23IP, SEC63, SECTM1, SELL, SEMA4B, SEMG2, SENP1, SERBP1, SERP2, SERPINA5, SERPINB1, SERPINB13, SERPINC1, SERTAD3, SF3A1, SF3A2, SF3B3, SF3B4, SFMBT1, SFN, SFRP1, SFRP2, SGCD, SGK3, SGO1, SGO2, SH2D1B, SH2D4A, SH3D19, SHANK3, SHBG, SHD, SHE, SHH, SI, SIGIRR, SIGLEC10, SIK1, SIM2, SIPA1, SIRPA, SIRT2, SIX2, SIX5, SKA1, SKP1, SLA2, SLC12A2, SLC15A1, SLC16A10, SLC16A2, SLC16A8, SLC17A1, SLC1A1, SLC1A3, SLC1A6, SLC22A4, SLC25A11, SLC25A3, SLC25A36, SLC26A6, SLC35E1, SLC39A2, SLC5A1, SLC6A2, SLC6A4, SLC6A9, SLC7A10, SLC7A11, SLC7A5, SLC7A7, SMAD4, SMARCB1, SMARCD1, SMARCD3, SMG6, SMPD1, SMS, SMYD1, SMYD2, SNAPC3, SNCA, SNF8, SNIP1, SNRPB2, SNRPD1, SNRPD2, SNRPE, SNRPN, SNTB1, SNTG1, SNX1, SNX18, SOBP, SOCS3, SOCS6, SOD2, SORCS1, SOSTDC1, SOX18, SOX3, SOX4, SOX6, SP3, SPAG1, SPAG4, SPATC1, SPEN, SPG21, SPI1, SPINK1, SPN, SPNS1, SPR, SPRED2, SRP54, SRRT, SSB, SSH3, SSPN, SSR3, SSTR4, ST3GAL3, ST7, STAP1, STAT6, STATH, STAU2, STIL, STIM1, STIP1, STK17B, STK24, STK38, STOM, STOML2, STOML3, STRADB, STRN3, STRN4, STUB1, STXBP2, STXBP4, SUB1, SUCLG2, SULT2B1, SUMO3, SUMO4, SUN1, SURF2, SUSD1, SUV39H1, SVIL, SWAP70, SYCP3, SYNC, SYNCRIP, SYNJ2, SYNM, SYNPO, SYT3, SYT5, SYT6, SYT8, SYTL3, SYTL4, SYTL5, TACR1, TAF1D, TAF4B, TAF6, TAF9, TARDBP, TAX1BP1, TAX1BP3, TBK1, TBL3, TBR1, TBX4, TCEAL1, TCHP, TCOF1, TCP10L, TDP1, TDRD7, TEK, TELO2, TENT5A, TERF2, TEX10, TF, TFB2M, TFEC, TFF1, TFG, TFIP11, TGFB3, TGFBR1, TGIF2, TGM2, TGS1, THOC7, TIAM1, TIAM2, TICAM2, TIFA, TIMM13, TIPARP, TLCD3A, TLE1, TLE2, TLK1, TLK2, TLN1, TLR2, TLR3, TLR5, TLR6, TLR7, TLX2, TLX3, TM2D1, TMEM102, TMEM132A, TMEM139, TMEM161A, TMEM43, TMEM62, TMOD2, TMSB4Y, TNFAIP8, TNFRSF10B, TNFRSF10C, TNFRSF12A, TNFRSF21, TNFRSF25, TNFSF13, TNFSF15, TNNC2, TNXB, TOLLIP, TOP1, TOPBP1, TOR1AIP1, TOR1B, TP53BP2, TPD52, TPM3, TPX2, TRA2A, TRAF1, TRAF4, TRAF7, TRAK2, TRAPPC4, TRAT1, TREM2, TREX2, TRH, TRHR, TRIM17, TRIM25, TRIM27, TRIM37, TRIM55, TRIM6, TRIM69, TRIP11, TROAP, TRPC7, TRPV2, TSG101, TSGA10, TSHB, TSPAN7, TSSK3, TTC8, TTN, TUBB3, TUSC3, TWIST1, TXLNB, TXNDC17, TXNDC9, UBA3, UBA5, UBA6, UBAC1, UBAP2L, UBASH3B, UBE2D2, UBE2G2, UBE2L3, UBE2L6, UBE2M, UBE2N, UBE2W, UBE3A, UBE3C, UBE4A, UBE4B, UBQLN1, UBQLN2, UBR7, UCHL5, UFD1, UGP2, UHMK1, UHRF1, UNG, UPP1, UROS, USH1C, USH2A, USHBP1, USP1, USP18, USP21, USP25, USP4, USP54, UTP14A, UTP6, UVRAG, VAMP3, VASP, VCAN, VDAC3, VEGFC, VEPH1, VGLL1, VHL, VPREB3, VPS13D, VPS33B, VPS37B, VPS37C, VPS45, VPS4A, VPS72, VTI1B, VWF, WASF1, WASF2, WASHC2C, WBP1, WDR24, WDR33, WDR5, WDR7, WDR77, WFS1, WNT5B, WWC1, XAF1, XCR1, XPO4, XRCC2, XRCC6, YIF1A, YTHDC1, ZBTB11, ZBTB16, ZBTB22, ZBTB33, ZC3H12A, ZC3H7A, ZC3H7B, ZC4H2, ZEB1, ZFPM1, ZFPM2, ZFYVE9, ZHX2, ZIC1, ZIC2, ZIC3, ZIK1, ZMYM5, ZNF136, ZNF205, ZNF208, ZNF239, ZNF250, ZNF287, ZNF354A, ZNF440, ZNF446, ZNF510, ZNF580, ZNF592, ZNF638, ZNF646, ZNF653, ZNF7, ZNF709, ZNF91, ZP2, ZRANB2, ZSWIM2, ZYX
Column: 12859_2017_1969_MOESM2_ESM.xls-Sheet1-HADHB
Caption: Table 3. The precision, recall and F-measure of CPL algorithm based on RGFSN are 0.3**2**  PredictedComplex.xls is the prediction results of CPL algorithm based on RGFSN. (XLS 622 kb)

Genes (1579): AAMP, AARS1, ABCA2, ABCB8, ABCD3, ABI2, ABI3, ABLIM3, ABRAXAS1, ACACA, ACACB, ACAP3, ACCS, ACIN1, ACMSD, ACP1, ACSS2, ACTN2, ACTR1B, ADAMTS13, ADAP1, ADCY7, ADH5, ADISSP, ADORA2B, ADPGK, ADRA2C, AFF1, AFF4, AGGF1, AGK, AGPS, AIF1, AIMP1, AKAP1, AKAP10, AKAP8L, AKR7A2, AKR7A3, AKTIP, ALB, ALDH2, ALDOB, ALG2, ALK, ALMS1, ALOX12, ALOX12B, ALOX5AP, ALS2, AMFR, AMHR2, AMN, ANAPC1, ANAPC10, ANGPTL3, ANKRA2, ANKRD11, ANKRD13D, ANKRD2, ANKRD23, ANKRD6, ANKS4B, ANLN, ANPEP, ANXA3, ANXA5, ANXA9, AP3S1, AP4M1, APAF1, APEH, APLP1, APOA2, APOBEC3F, APOC1, APPBP2, APPL1, AQP4, AQP5, ARF6, ARFGEF1, ARFIP2, ARHGAP15, ARHGAP19, ARHGAP29, ARHGEF10L, ARHGEF15, ARHGEF3, ARHGEF4, ARHGEF5, ARL2BP, ARL3, ARL4A, ARL5B, ARMCX2, ARPC1A, ARPC4, ARSA, ART1, ASAP2, ASAP3, ASCC1, ASCL4, ASGR2, ASPM, ATAD5, ATF6, ATF6B, ATF7IP2, ATP23, ATP2B2, ATP4B, ATP5F1B, ATP5MG, ATP5PD, ATP6V1A, ATP6V1F, ATP7B, AURKA, AURKC, AZI2, B4GALT1, BAD, BAP1, BARD1, BBOX1, BCAM, BCL2L11, BCL2L2, BDKRB1, BEND7, BEX1, BHLHA15, BHLHE40, BIK, BIRC3, BKGD, BMAL1, BMPR2, BMX, BNIP2, BPTF, BRAP, BRD4, BRD7, BRD8, BRDT, BRSK1, BST1, BTBD10, BTBD3, BTF3, BTG1, BTG3, BYSL, C1QTNF5, C1orf174, C4BPA, C4BPB, C5AR1, C6orf47, C7orf25, C8A, C8G, CA12, CA2, CAB39, CABIN1, CABP1, CACNB1, CACNB2, CACNG3, CALB1, CALCRL, CAMK2G, CAMK2N1, CARS1, CASC3, CASP4, CATSPERT, CAVIN2, CBFA2T2, CBFA2T3, CBR1, CBR3, CBX1, CBX2, CC2D1A, CCDC137, CCDC88C, CCDC89, CCKBR, CCL18, CCL19, CCL27, CCL7, CCNC, CCNE2, CCT2, CCT3, CCT6A, CD14, CD163, CD1D, CD28, CD2BP2, CD4, CD59, CD79B, CD84, CDA, CDC14A, CDC16, CDC37L1, CDC40, CDC42BPA, CDC42EP3, CDC42EP5, CDC42SE1, CDC42SE2, CDCA3, CDH18, CDH5, CDK12, CDK2, CDK5R1, CDK7, CDK8, CDX2, CEBPG, CEBPZ, CELA1, CELSR1, CENPA, CENPE, CENPK, CEP55, CEP70, CEP76, CES1, CETN2, CFAP206, CFI, CFTR, CGGBP1, CHAD, CHD9, CHIC2, CHLSN, CHM, CHMP7, CHRNA4, CHST1, CHTF8, CIAPIN1, CIDEB, CINP, CIP2A, CIRSR, CISH, CIZ1, CLCN7, CLDN6, CLEC11A, CLEC4A, CLIC2, CLIC5, CLIC6, CLIP1, CLPB, CMAS, CNGA2, CNGB1, CNN1, CNOT1, CNOT6, CNOT8, CNR1, CNR2, CNTFR, COL10A1, COL14A1, COL1A1, COL6A2, COL6A3, COMMD6, COP1, COPB1, COPB2, COPS7B, COPS8, COPZ1, COQ9, COX5B, COX6C, COX7A2L, CPAP, CPEB1, CPN2, CPNE6, CPSF7, CRB2, CREM, CRLF1, CROCC, CRTC2, CRY1, CRYBB1, CRYBB3, CSF1, CSF2RB, CSNK1A1, CSNK1G3, CSPG4, CSRP3, CTCF, CTDP1, CTDSPL, CTNNB1, CTSA, CTSH, CTTN, CUBN, CUL2, CUZD1, CWC22, CWC25, CXADR, CXCL10, CXCL12, CXCL3, CXCR2, CXCR3, CXXC4, CYB561D2, CYB5A, CYB5R2, CYC1, CYFIP1, CYFIP2, CYP11A1, CYP19A1, CYP1A2, CYP2C19, CYP2C9, CYTH2, DAPK3, DAXX, DBP, DCAF1, DCTN5, DDI1, DDIT3, DDIT4, DDX1, DDX19A, DDX24, DDX56, DEFA1, DEFA5, DEFB103A, DEK, DERL2, DEUP1, DGKH, DGKQ, DHCR24, DHX34, DIABLO, DIAPH1, DICER1, DIO2, DIS3L2, DLG1, DLGAP3, DLGAP5, DLK1, DMPK, DNAAF4, DNAJC10, DNMT1, DNMT3B, DNTTIP2, DOCK9, DOK6, DPCD, DPEP1, DPH1, DPYS, DRG1, DSCAM, DSCAML1, DSG1, DTX3L, DUSP12, DUSP14, DVL1, DYNC1I2, DYNLL2, DYNLT1, EBNA1BP2, ECHS1, EDA2R, EDEM1, EDNRA, EEF2, EFCAB6, EFNA1, EFNA2, EFTUD2, EGF, EHD1, EHHADH, EIF2S1, EIF3J, EIF4A2, EIF4B, EIF4E, EIF4EBP2, EIF4EBP3, EIF5, EIF5A, ELANE, ELAVL3, ELF3, ELK1, ELMO1, ELMO2, ELOA2, ELOB, ELSPBP1, EMID1, EML4, EMP3, EN2, ENG, ENO2, ENSA, EPHA4, EPHB3, EPHB4, EPN1, ERC2, ERCC2, ERG, ERH, ERP27, ETF1, ETV1, ETV5, EVI5, EXOC3, EXOC4, EXOSC4, EYA3, EZH1, EZH2, F2RL1, F7, FA2H, FAM156A, FAM193B, FAM76B, FANCI, FARSA, FAS, FBF1, FBLIM1, FBLN1, FBXL12, FBXO6, FCER2, FCGR1A, FCGR2A, FCHO1, FCHSD2, FDXR, FERMT1, FFAR2, FGA, FGF10, FGF17, FGF23, FGF7, FGF9, FGFR3, FGFR4, FGFRL1, FHIT, FHL1, FHL2, FKBP1A, FLAD1, FLNC, FLOT1, FLOT2, FMR1, FNDC5, FOXA2, FOXA3, FOXE1, FOXF2, FOXP3, FOXP4, FRMD4B, FRMD5, FSCN1, FSIP2, FST, FTH1, FUBP1, FURIN, FUS, FXR2, FYN, FZD1, GAA, GABBR1, GABRB1, GABRB2, GADD45G, GAK, GAL, GALNT11, GALNT13, GALNT6, GALR1, GALT, GAS1, GATAD2A, GBE1, GBP2, GCG, GCSH, GDF5, GDF9, GEMIN6, GFER, GFRA2, GGT1, GGT7, GIPC1, GIPC2, GJA5, GJB2, GKAP1, GLI3, GLRA2, GMCL1, GMFG, GMPS, GNA12, GNAI2, GNAO1, GNB1, GNG11, GNL3L, GNPAT, GOLGA3, GOSR1, GP9, GPHN, GPI, GPR151, GPR26, GPRC5C, GPSM1, GPSM2, GPX7, GRIK3, GRIK4, GRIN2D, GRIN3B, GRIP1, GRK2, GRK4, GRK5, GRM5, GRM7, GSC2, GSDME, GSK3B, GSTM1, GTF2A1, GTF2F1, GTF2H5, GTF3C4, GTF3C5, GUCY2C, GYG1, H3-4, H3C1, HACE1, HAMP, HAND1, HCFC2, HCK, HCLS1, HERC5, HES6, HEXB, HEYL, HGS, HIC1, HIC2, HINT1, HIVEP1, HIVEP2, HLA-B, HLA-C, HLA-DQA1, HLA-DRA, HLA-DRB1, HLA-DRB3, HMG20A, HMOX1, HNF4G, HNRNPA2B1, HNRNPR, HOXA1, HOXA5, HOXB4, HOXB8, HOXD10, HOXD13, HOXD4, HP, HR, HRH2, HRH4, HSPA13, HSPA14, HSPA5, HSPG2, HTN1, HTR2B, HTR6, HTR7, ICAM5, IDE, IDH3B, IDO1, IDUA, IFI6, IFITM2, IFNA2, IFNGR1, IGBP1, IGF2BP1, IGF2R, IGFALS, IGSF21, IL10RA, IL12RB2, IL17B, IL17RD, IL18R1, IL27, IL2RG, IL31RA, IL6R, IL7, IMMT, IMP3, INHA, INHBE, INPP5B, INTS1, IP6K2, IPO5, IPO8, IQGAP1, IRF3, IRX5, ISL1, ISOC2, ITGA1, ITGA10, ITGA11, ITGA4, ITGA8, ITGAE, ITGAX, ITGB1, ITGB1BP1, ITGB2, ITLN1, ITM2B, ITPKA, ITPKB, ITPR2, ITPRID2, IVL, IWS1, JAM2, JDP2, KARS1, KAT5, KATNB1, KCNA2, KCNA5, KCND1, KCNE2, KCNH2, KCNIP2, KCNJ2, KCNK1, KCNK18, KCNMB1, KCNN2, KCNRG, KCNV1, KCTD15, KCTD3, KCTD4, KDM5D, KEAP1, KHSRP, KIAA0513, KIF11, KIF2B, KIR2DL1, KIR2DL2, KISS1, KITLG, KL, KLF10, KLF11, KLK1, KLK2, KLRC3, KPNA3, KRT13, KRT14, KTN1, KYAT3, LAMP1, LARP1, LCMT1, LCOR, LCP1, LDB3, LDHA, LDHD, LDLRAP1, LDOC1, LEMD3, LENG1, LFNG, LHCGR, LHX4, LIG3, LIN7C, LLGL1, LMNB1, LMO4, LNX1, LNX2, LPAR3, LRCH4, LRFN1, LRP2, LRP8, LSM4, LTB4R, LTBR, LUC7L, LY9, LY96, LYAR, MAGEA1, MAGEB4, MAGEH1, MAGOH, MAML2, MAMSTR, MAOA, MAP1A, MAP2K1, MAP2K5, MAP2K7, MAP3K3, MAP3K5, MAP3K8, MAPK15, MAPRE3, MARK2, MATK, MATN1, MBD2, MBD3, MBD5, MBD6, MBP, MCAM, MCF2L, MCM3, MCM5, MCM6, MDH2, MEAF6, MECP2, MED10, MED12, MED13, MED13L, MED18, MED25, MED6, MEIS3, MEOX2, MEP1B, METAP2, MFAP5, MGMT, MGST3, MINK1, MITD1, MLF1, MLLT3, MLNR, MLX, MMP10, MMP19, MMP24, MMP25, MMP7, MOAP1, MPDZ, MRAS, MRPL44, MRPL9, MRPS12, MRTFB, MS4A3, MST1, MT-CO3, MT-ND1, MTA3, MTF2, MTFR1, MTMR6, MTNR1B, MTSS1, MUC2, MUC6, MUL1, MYCBPAP, MYF5, MYH1, MYH2, MYH7, MYL3, MYO15A, MYO18A, MYO1F, MYO5A, MZF1, NAA38, NADSYN1, NAPA, NASP, NAT9, NAXE, NBAS, NBEA, NCAPD3, NCS1, NDC80, NDEL1, NDRG1, NDUFA6, NDUFAF1, NDUFB3, NDUFB9, NECAB2, NECAP2, NEIL1, NEK3, NEK9, NELL1, NEO1, NES, NFAM1, NFKB2, NFRKB, NFYB, NGFR, NIN, NLRP2, NMD3, NME2, NME4, NOL8, NOX1, NOX4, NOXO1, NPAS2, NPAS4, NPFF, NPM3, NPPA, NPTXR, NPY2R, NR2F6, NR3C2, NR4A1, NR5A2, NR6A1, NRIP2, NSL1, NTNG1, NTNG2, NUCKS1, NUDT10, NUDT14, NUDT21, NUDT3, NUFIP1, NUMBL, NUP62CL, NUP85, NUP88, NXF2, NXT1, NXT2, OFD1, OMP, OPN1LW, OPN1MW, OPRD1, OTUB1, OTUB2, OTUD7B, OXSR1, OXT, OXTR, P2RX4, P2RY1, PABPC4, PACSIN2, PAIP1, PAK3, PAK6, PAN3, PAPSS1, PARD3B, PARP3, PAWR, PAX1, PAX6, PBK, PCBD2, PCBP2, PCDH17, PCDH8, PCGF2, PCLO, PCM1, PCSK5, PCSK6, PDCD4, PDCL2, PDE10A, PDE1A, PDE4DIP, PDE5A, PDGFRA, PDHA1, PDIA3, PDIA4, PDLIM1, PDLIM3, PDLIM5, PDYN, PDZD4, PEBP1, PEBP4, PECR, PEF1, PEPD, PEX2, PEX26, PEX7, PF4, PGAM1, PHACTR4, PHEX, PHF12, PHKA1, PIGR, PIGU, PIN1, PIP5K1B, PITPNC1, PIWIL1, PKIA, PKIB, PKIG, PKLR, PKN1, PKN2, PLA2G10, PLA2G2A, PLAGL1, PLCD4, PLCE1, PLCL2, PLEK, PLEKHA8, PLS3, PLXNA2, PLXNB3, PMAIP1, PNKD, PNO1, PNRC1, POLA2, POLD2, POLD3, POLG, POLI, POLR1B, POLR1D, POLR2J, POLR3A, POMP, PON1, POP4, POU1F1, POU2F3, POU3F3, POU3F4, POU4F1, PPCDC, PPFIA1, PPHLN1, PPIA, PPL, PPM1J, PPP1CA, PPP1R10, PPP1R12B, PPP1R12C, PPP1R2C, PPP1R3A, PPP1R8, PPP2CA, PPP3CB, PPP3CC, PPP3R1, PQBP1, PRDX6, PRKAA1, PRKACB, PRKAG1, PRKAG2, PRKCZ, PRKDC, PRKRA, PRLR, PROP1, PROS1, PRPF3, PRPF8, PRRX1, PRTN3, PRUNE1, PSAP, PSIP1, PSMA3, PSMC3IP, PSMD1, PSMD12, PSMD2, PSMD9, PSMG2, PTCH2, PTH, PTH2, PTH2R, PTP4A2, PTPA, PTPN22, PTPN5, PTPRM, PTPRN, PTPRU, PTTG1IP, PTX3, PUM1, PURB, PYDC2, QKI, QTRT1, RAB11FIP1, RAB11FIP5, RAB22A, RAB27B, RAB33A, RAB3GAP1, RAB8B, RABEPK, RABGAP1, RABGEF1, RABGGTB, RABL2B, RAC1, RAD18, RAD23B, RAD9A, RAF1, RAG1, RANGAP1, RAP2B, RASSF2, RASSF7, RASSF8, RAVER1, RBBP8, RBCK1, RBL1, RBMX, RCAN1, RCAN2, RCAN3, RCBTB2, RCHY1, RDX, RECQL, REPS1, RER1, RERE, REST, RETN, REXO1, RFX6, RFXAP, RGL4, RGS6, RHOC, RHPN2, RIN1, RIOK1, RIPK2, RMND5A, RNASE6, RNF10, RNF11, RNF128, RNF138, RNF14, RNF19A, RNF31, ROCK2, ROPN1, ROR2, RP2, RP9, RPA2, RPGRIP1, RPL10, RPL15, RPL26, RPL36, RPL38, RPL41, RPL6, RPLP2, RPS11, RPS2, RPS20, RPS25, RPS6KA5, RRAD, RRAGA, RRAGD, RRAS, RRP12, RTKN, RTN1, RUFY2, RUNDC3A, RUSC1, RUSC2, RXFP2, RYR1, S100A9, S100B, SAA2, SAA4, SAAL1, SALL1, SAP18, SART3, SAT2, SCAMP2, SCARF2, SCEL, SCG3, SCG5, SCN3A, SCN4B, SCN8A, SCNM1, SCNN1D, SCYL3, SDC4, SEC11A, SEC22B, SEC24A, SECISBP2, SELE, SELENBP1, SELL, SEMA4G, SENP3, SERF2, SERPINA4, SERPINB2, SERPING1, SERPINH1, SESN1, SESN2, SF3A2, SF3B1, SFI1, SFMBT1, SFPQ, SFTPA2, SGCA, SGMS1, SH2B3, SH3BP4, SH3KBP1, SHANK3, SHARPIN, SHBG, SHCBP1, SHE, SHF, SHKBP1, SHOC2, SIAH1, SIK3, SIPA1L1, SIRT6, SIX2, SKIC3, SKP2, SLA, SLC12A4, SLC16A8, SLC17A1, SLC1A4, SLC1A6, SLC22A1, SLC22A12, SLC25A38, SLC25A6, SLC26A8, SLC30A3, SLC39A2, SLC4A2, SLC6A12, SLC7A10, SLC9A3, SLC9A6, SLPI, SMAD5, SMARCA5, SMARCC2, SMARCD3, SMC1A, SMC2, SMG1, SMG6, SMPD1, SMS, SMUG1, SMURF2, SMYD3, SNAI1, SNPH, SNRNP200, SNRNP40, SNRPD1, SNTB2, SNTG1, SNX1, SNX15, SNX17, SNX2, SNX22, SNX3, SNX33, SNX4, SNX7, SORCS1, SORL1, SOX11, SOX5, SOX8, SPAG1, SPG21, SPG7, SPI1, SPINK1, SPINT1, SPINT2, SPN, SPR, SPRED1, SPRY1, SPTA1, SRA1, SREBF2, SRP14, SRPK3, SRPRB, SSBP2, SSH1, SSH3, SSPN, SSR3, SSR4, ST6GAL1, ST8SIA2, STAR, STAU2, STIM1, STIP1, STK25, STK3, STK40, STN1, STRAP, STXBP1, SUFU, SULT2B1, SV2A, SV2B, SVIL, SYNCRIP, SYNGAP1, SYT5, SYT6, SYT9, SYTL2, TAC1, TAC3, TACR1, TACR3, TAF1A, TAF6L, TAF7L, TAF8, TAF9B, TALDO1, TAPBP, TAX1BP3, TBC1D4, TBX19, TBX2, TBX5, TCEA2, TCEAL1, TCF21, TCHP, TDP1, TEAD1, TEAD2, TEAD4, TEK, TEKT4, TELO2, TENT5A, TERF2IP, TESK2, TFAP2A, TFEB, TFR2, TGFA, TGFB1, TGFB1I1, TGFB3, TGM2, THAP1, THAP11, THBS2, THOC7, THOP1, THUMPD3, TIMM13, TIMM23, TIMP3, TINAG, TINAGL1, TIPARP, TIRAP, TJP2, TJP3, TK1, TKT, TKTL2, TLCD3A, TLE2, TLR4, TLR6, TLR9, TMEM11, TMEM214, TMEM62, TMOD1, TNC, TNFRSF14, TNFRSF18, TNFRSF25, TNFSF15, TNIP2, TNK1, TNKS2, TNNI1, TNPO2, TNRC6B, TOMM20, TP53AIP1, TP53INP1, TPM4, TPRKB, TPT1, TRAF3IP3, TRAIP, TRAM1, TRAPPC2, TRDMT1, TRDN, TREX2, TRIB2, TRIB3, TRIM23, TRIM7, TRIM9, TRIP11, TRMT1, TRPM7, TRPT1, TRRAP, TSEN15, TSG101, TSN, TSPAN3, TSPAN6, TSPOAP1, TSPYL1, TSR2, TSSC4, TSSK6, TST, TTBK1, TUBA8, TUBB1, TUBGCP2, TUSC3, TWSG1, TXLNB, U2AF1, U2AF2, UBAC1, UBAC2, UBAP2L, UBD, UBE2C, UBE2D2, UBE2I, UBE2J1, UBE2N, UBE2V1, UBXN4, UCHL1, UCHL3, UCHL5, UGDH, ULK1, UNG, UPF1, UPP1, UPP2, UQCRC1, UQCRFS1, URB2, USF1, USP16, USP18, USP37, USP4, USP54, USP6NL, USP9X, UTRN, UXS1, VEGFB, VEZT, VGLL2, VLDLR, VPS25, VPS37A, VPS37C, VPS37D, VPS41, VPS8, VSIG4, VSNL1, VWF, WAC, WASF2, WBP2, WDR12, WDR13, WDR18, WDR24, WDR25, WDR3, WDR74, WFDC2, WFS1, WIPI2, WNK1, WNK2, WNT3, WRN, XCR1, XPO6, XRCC3, XRCC6, XRN1, YAF2, YME1L1, YRDC, YTHDC1, YY1, ZBTB12, ZBTB44, ZBTB45, ZBTB6, ZC3H10, ZC3H11A, ZC3H12A, ZCCHC7, ZFAND2B, ZFP2, ZFP91, ZFPM2, ZHX2, ZHX3, ZIC1, ZIK1, ZMIZ1, ZNF174, ZNF205, ZNF287, ZNF341, ZNF365, ZNF426, ZNF440, ZNF451, ZNF467, ZNF510, ZNF567, ZNF580, ZNF609, ZNF638, ZNF646, ZNF764, ZNG1B, ZRANB1, ZSCAN20, ZYX
Column: 12859_2017_1969_MOESM2_ESM.xls-Sheet1-PSMB9
Caption: Table 3. The precision, recall and F-measure of CPL algorithm based on RGFSN are 0.3**2**  PredictedComplex.xls is the prediction results of CPL algorithm based on RGFSN. (XLS 622 kb)

Paper: PMC5751769 (part 3 of 10)
